Paper: PMC6129957
Gene lists read by software from the paper's tables and supplementary files (Rummagene). Names were converted to human gene symbols, whatever the organism studied; row order is not kept.

Column: giy101_supplemental_tables_and_figures.doc-3-Unnamed_0
Caption: read length of 150–250 bp using DNA extracted from a single adult P. canaliculata (**Supplementary Table S1**)  Click here for additional data file
Genes (22): S100B, SOD1, EPHX2, BAK1, CASP8, EIF2AK3, TRAF2, ERN1, CASP9, XIAP, HSPA1A, HSP90B1, ATF6, CAT, ATF4, PRDX5, BAX, IL6, TNF, FADD, CANX, PRDX1
